Paper: PMC8426590
Source: Rummagene, which extracts columns of genes from supplementary tables. Genes are given as human symbols even where the study used another organism, and not in the table's order.

Column: 11277_2021_Article_9045.nxml--File_no
Caption: In the next Table **16**  Cryptographic time comparison with existing methodsAESF1F2F3F4F5F6
Genes (5): ATP5PF F2 F3 F5 TLE5
